Paper: PMC12096349
Gene lists read by software from the paper's tables and supplementary files (Rummagene). Names were converted to human gene symbols, whatever the organism studied; row order is not kept.

Column: ac5c00167_si_001.pdf-3-S21
Genes (5): RPS23, RPS24, RPS25, RPS26, RPS27
